Paper: PMC12061060
Gene lists read by software from the paper's tables and supplementary files (Rummagene). Names were converted to human gene symbols, whatever the organism studied; row order is not kept.

Column: iovs-66-5-15_s001.pdf-4-Actb
Genes (10): AIF1 CXCL12 GLP1R IL18 IL6 KDR NLRP3 PGF TNF VEGFA
